Gene lists read by software from the paper's tables and supplementary files (Rummagene). Names were converted to human gene symbols, whatever the organism studied; row order is not kept.

Genes (8): ABCB1, CLU, KRAS, RPS6KA5, TP53, TP73, YES1, ZEB1
Column: 41419_2021_Article_3854.nxml--Genes_and_pathways
Caption: Several miRNAs have been reported as upregulated in three paclitaxel-resistant cell lines, including miR-200b-**3**  MiRNA and chemoresistance in prostate cancerMSK1YES1JAG1/Notch1SEC23A/YAP1P73ABCB1CLUP53ZEB1KRASBach2Kindlin-2Bmi-1RAB27A/LAMP3AKT pathway

Paper: PMC8187453
